Paper: PMC12071550
Source: Rummagene, which extracts columns of genes from supplementary tables. Genes are given as human symbols even where the study used another organism, and not in the table's order.

Column: cells-14-00658.nxml-Table_3-Gene
Genes (5): ADARB2 GALNT9 MATK RAP1GAP2 TPPP
